Paper: PMC8365418
Gene lists read by software from the paper's tables and supplementary files (Rummagene). Names were converted to human gene symbols, whatever the organism studied; row order is not kept.

Column: mmr-24-04-12341.nxml--Primer
Caption: constructed (Fig. 7) and 37 proteins with interactive associations were selected for further analysis (**Table V**)  Protein interaction network proteinARG1BAIAP2L1BDNFCNKSR2COL1A1COMTDGKGDUSP9GRIN2AHCN1HOMER3HPNHSPA2KALRNKCNA5KCNJ3KCNS3KITNEUROD6NPTX1NR4A3NTF3PDLIM5PENKPKP2PLGPPIARETRSPO2SCN5ASHOC2SMPD2SNCASPP1TAC1TFAP2BTRPC4
Genes (15): BAIAP2L1, CNKSR2, COMT, DUSP9, HOMER3, HPN, KALRN, KIT, PKP2, PPIA, RET, SHOC2, SNCA, SPP1, TFAP2B

Column: mmr-24-04-12341.nxml--Gene_symbol
Genes (37): ARG1, BAIAP2L1, BDNF, CNKSR2, COL1A1, COMT, DGKG, DUSP9, GRIN2A, HCN1, HOMER3, HPN, HSPA2, KALRN, KCNA5, KCNJ3, KCNS3, KIT, NEUROD6, NPTX1, NR4A3, NTF3, PDLIM5, PENK, PKP2, PLG, PPIA, RET, RSPO2, SCN5A, SHOC2, SMPD2, SNCA, SPP1, TAC1, TFAP2B, TRPC4

Column: mmr-24-04-12341.nxml--Gene
Genes (6): BAIAP2L1, CNKSR2, DUSP9, PKP2, PPIA, SPP1
